Paper: PMC6955324
Gene lists read by software from the paper's tables and supplementary files (Rummagene). Names were converted to human gene symbols, whatever the organism studied; row order is not kept.

Column: pnas.1914183116.sd02.xlsx-Dataset_S2-Unnamed_1
Genes (8): APOBEC3C, APOBEC4, APOBEC2, APOBEC3B, APOBEC3A, APOBEC1, APOBEC3H, AICDA
